Gene lists read by software from the paper's tables and supplementary files (Rummagene). Names were converted to human gene symbols, whatever the organism studied; row order is not kept.

Genes (16): ATG12, ATG14, ATG16L1, ATG3, ATG4A, ATG4B, ATG5, ATG7, BCL2, GABARAP, GAPDH, IL6, MAP1LC3A, MAP1LC3B, ULK1, UVRAG
Column: oncotarget-08-73981.nxml--Gene
Caption: (Invitrogen, Carlsbad, CA, USA) following the manufacturer’s instructions. After treatment with DNase I (Takara), **1**  Quantitative reverse transcription–polymerase chain reaction primers used in this studyGAPDHULK1UVRAGLC3ALC3BBeclin 1ATG7ATG5ATG14GABARAPATG12ATG16LATG4AATG4BATG3Bcl-xLBcl-2caspase 3Apaf-1IL-6IL-1β

Paper: PMC5650317
